Source: Rummagene, which extracts columns of genes from supplementary tables. Genes are given as human symbols even where the study used another organism, and not in the table's order.

Genes (596): IFI6, AOPEP, TRIM36, SMAD9, CXCL12, PDLIM7, RGS6, H6PD, IFT52, HSD3B7, YPEL5, SLC6A9, IMMP2L, CLIC3, HEBP1, ALDH4A1, CDH3, PLCB4, ACAT1, STAT1, GSN, PTP4A1, EFNB3, NOXA1, AGRN, AK3, SNX6, ANXA2, RPH3AL, MYH10, NUPR1, RAB32, LRATD1, PER3, FUNDC2, DSTN, LTBP4, PLIN5, LGR4, SFN, THSD4, NMI, ST8SIA4, MARVELD1, MCCC1, MYO1B, GRM4, C1QTNF6, CDK14, SVIL, PCBD1, PARP14, ARHGEF26, MAPK15, AKR1C2, ATP8B2, USP2, TSTD1, SP100, ATP2B4, UGT1A6, PITPNM3, ANO9, ESYT1, CAPN9, SLC43A2, IFIH1, REEP2, BPHL, SYTL1, IFITM1, PHLDB1, LASP1, LGALS1, TSPAN9, ETNK2, CLMN, RHOB, PALLD, SBK1, SPOPL, AJUBA, B4GALT1, IGF1R, RASA3, PKIA, CBX3, RFLNB, HELZ2, CERS4, OLFM2, ADAP2, KCNQ2, SLC8B1, LGALS3, PARP10, WWC3, PIGQ, EEF1A1, RIGI, CITED2, NBEAL1, S100A10, RAB34, HOMER3, PTK7, PRODH, OPLAH, RANBP9, RNPC3, FGFR4, BIK, AHNAK2, COG6, RAPGEFL1, CHST3, PREX1, KLF7, RNF144A, MREG, NAAA, PSD3, APOBEC3B, VAV3, MLF1, HERC4, KCNK5, RET, FRYL, LPAR2, PLEKHN1, MAPK8IP1, PGR, B4GALNT3, EEIG1, TPM4, MSLN, DDX60L, GFRA1, SEMA3C, ARHGEF28, COL6A2, PTPN13, NOS1AP, GALNT16, CCNG2, TUBB3, COBL, CTNNBIP1, TGFB2, PTPRU, SMPDL3A, PADI2, HAGHL, LDLRAD4, RPL12, JAK3, FIBCD1, SH3BGRL, PDLIM3, FA2H, SOX11, JAK2, BCAS1, TOP1MT, EMB, GPNMB, TTYH3, HES2, KIF12, ANK3, NXN, ROGDI, MAGED1, CYFIP2, DTD2, SNTA1, CSPG5, FBLIM1, PSTPIP2, GABPB2, TBX3, JMJD1C, SLC22A5, HSPG2, MEX3A, NRCAM, ATP1B1, TPM1, HOMER2, RIN2, TRAF5, TH, SLC9D1, S100A11, EIF2AK2, NBPF1, ADGRG1, UNC5B, ALCAM, GAS6, MOV10, PXDN, MYOF, ADK, HPN, ARMC9, SPOCD1, ARRDC3, PRXL2A, TMEM141, SLC22A31, MALRD1, NDST2, FNBP1, NPY5R, SYNDIG1, PPM1J, MAST1, HAAO, NADK2, IRF9, RPS3A, SLC16A4, NR5A2, PODXL, ZBTB8A, EFS, CCNA1, RAMP1, SUMO3, LPCAT1, NCAM2, OLFML2A, PRSS23, KREMEN2, CD44, RPL26, PTPN21, CHRAC1, LZTS3, HPGD, ACSS2, DRAM1, HACD3, B3GNT5, FLNB, LARGE1, WNT4, ZNF627, GUCY1A1, ZNF136, SMIM22, TACC2, PLAGL1, TUFT1, UGDH, RPL34, CAV1, KCNJ4, NRBP2, BMP8A, ABAT, SLC24A3, TMEM254, ID4, PRKCE, ERV3-1, CACNA1H, DPP7, AQP3, IFITM3, PDLIM5, DIP2C, DYRK3, ARHGEF37, APOLD1, PTPRK, TYRP1, IMPA2, SP110, ZFYVE21, MDK, SLC25A42, PSCA, COL6A1, MTMR11, CYP1B1, ZC2HC1A, GSTK1, BBS1, PPP2R3A, PLEKHG6, BMP7, RRAS, ACOT9, TNFRSF18, FHIP2A, NRP1, CLEC7A, NREP, SHFL, C1orf115, ADGRB2, TOP2B, ELF1, KNDC1, HERC6, CLYBL, CALML5, UGT2B15, BAG3, COL18A1, TINCR, NAALADL2, TCAF1, SAMD4A, TFAP2A, NMD3, CSTB, APH1B, MMP15, MAB21L4, JAK1, AFF3, MCAM, ANXA3, GM2A, SLC12A7, ELFN2, GREB1, PTGER4, IRX4, ADGRG6, FREM2, FSCN1, WDFY1, IL20, MUC1, SCARB2, CADM1, MAGED2, NTN1, OAS1, MMRN2, IRF7, TFF1, INHBB, PKIB, MGST3, CBFA2T3, STON1, EDN2, SLC29A4, GALNT12, ACTR1B, DMTN, NEBL, TIPARP, CAP2, ZC3H6, SLC2A1, DNPH1, SCNN1B, CLIC4, NPNT, SMIM14, IGFBP5, TTC39A, SELENOP, SDC2, CERS2, SNX16, CPAMD8, EDN1, REEP6, CAV2, TACC1, RPL22L1, NR4A2, SNX10, ADORA1, PPP2R2C, TNFAIP8, SDC3, AR, DHRS1, SULF1, AMZ1, TMEM38A, TTC3, SYNPO, SGMS1, SUSD1, SLC7A2, FBXO2, CLDN9, AMDHD2, TET2, PLP2, PMEPA1, PPP3CA, NPR3, SLC66A3, PSD4, P2RX4, COL5A1, STON2, SUSD3, SGK3, TMEM40, PPA1, CTSC, TWSG1, CELSR1, SOCS2, TENT5A, DNAJC1, EFHD1, SMTNL2, STARD13, CYP4F11, PPP1R3B, GABARAP, DLC1, ANKS6, PEX11A, NR2F1, SERF2, ENTPD2, KCNJ8, PIK3R2, GRB14, ANKRD12, BNIPL, VPS26A, OPHN1, SLC25A25, CUL7, SEC24D, CRABP1, PYROXD2, NFIA, FCMR, CLTCL1, ANKRD50, XYLB, BST2, RHOBTB3, ZG16B, IFIT1, SGPL1, ELAPOR1, CLIP2, XBP1, RASL10A, CRAT, SGK1, RPS2, INSYN1, NMT2, RAB27B, PDLIM1, PLPP5, PCBP3, GSTM3, UPK1A, PPOX, CRYL1, LAMB2, SLC26A2, PGM3, IGFBP4, NUCB2, SMIM1, RAB11FIP4, OASL, ACO1, RPRML, TRIL, RHOU, RDX, TSPYL4, PIP5KL1, LARGE2, THOC6, STOM, RALGDS, DBN1, AKR1A1, IFI27, ARL3, RPS6KA2, ANXA4, ZNF185, SMYD2, GAREM1, ITGAV, MBNL2, SFXN2, TGFBI, MEGF6, TGFBR3L, FAM114A1, PARP12, ARHGDIG, NIPSNAP3A, ARL15, NPY1R, LRIG1, DSP, SKIL, AKNA, SHROOM3, RAB31, CAPN2, CEMIP2, KDM5B, ANXA6, BRINP3, AKR7A2, SUSD2, HDAC6, PIK3C2G, ADGRL2, ADAMTSL5, FAM3B, ZNF234, RBMS1, CD9, ANO10, ATXN7L1, RAB18, NYNRIN, LYN, FSTL3, SYNGR3, MAN1A1, SLITRK6, SCIN, NUAK2, LRBA, BLNK, TRNP1, MTUS1, CLDN1, KCNF1, MAP1LC3B, PDGFRL, TSC22D1, GPR68, LDHD, CKAP4, ANXA11, ELFN1, MACROD1, GRID2IP, ESR1, SELENBP1, SPATS2L, AMOTL1, ACYP2, ATP9A, MAT1A, ABCG2, DTX3L, LFNG, GSTM4, TENT5B, WHRN, MIB1, ST6GALNAC4, NEIL1, RASSF8, KRT86, PEG10, CLSTN3, ITGA6, ACY1, ISG15, ADAM9, NXPH3, RAB30, GAB1, IQGAP1, C1orf226, DNMBP, UBE2B, ELOVL5, KIF13A, SLFN5, MIMS2, RHOBTB1, PCYOX1, GCA, ULK2
Column: 41598_2019_51195_MOESM4_ESM.xlsx-Sheet1-test_id
Caption: KRT19 KO cells as compared to parental cells (Fig. 2b, Supplementary Tables S2 and **S3**)  Table S3

Genes (595): KREMEN2, SNTA1, SP100, NCAM2, TUFT1, C1orf226, CXCL12, IRX4, GSTM4, CD44, GABARAP, SELENOP, NEIL1, CACNA1H, COL18A1, NPR3, ELAPOR1, IL20, PLAGL1, CEMIP2, RANBP9, IMPA2, NUPR1, ARRDC3, PTPRK, PLCB4, TOP2B, SMYD2, LYN, ACO1, DLC1, NOS1AP, SEC24D, HPGD, SLC24A3, MAGED1, PARP14, MOV10, COL6A2, SUSD1, RAB32, FNBP1, ANO10, B3GNT5, NRBP2, RBMS1, ANXA2, RPL26, LDLRAD4, NBEAL1, FAM114A1, BNIPL, FIBCD1, RET, BMP7, RHOBTB1, EDN2, ZNF136, IFI27, DSTN, MARVELD1, PLEKHN1, SLC29A4, STOM, ALDH4A1, ROGDI, SLC8B1, CERS4, CAV2, CALML5, BRINP3, ADGRB2, AGRN, AFF3, MYOF, NMI, WNT4, CYP4F11, SLC2A1, RPL12, RNF144A, THSD4, ADGRG1, ANKRD12, CDH3, RPS2, SLC22A31, PARP12, FLNB, PSD4, DNPH1, CLEC7A, MYO1B, JMJD1C, VPS26A, IFITM1, TPM4, CRABP1, KNDC1, GRB14, PREX1, AMDHD2, PRKCE, RAB18, EFNB3, PPOX, SMTNL2, CELSR1, EDN1, TENT5A, PIP5KL1, DBN1, KRT86, TMEM141, MREG, PGM3, CADM1, KIF13A, ST8SIA4, DNMBP, DYRK3, OLFML2A, RPS3A, DHRS1, MDK, YPEL5, NPY5R, ALCAM, ADAM9, EMB, HPN, LARGE1, COL6A1, ESR1, ZC3H6, HERC4, TWSG1, AHNAK2, CAP2, NUCB2, SLC25A42, SPOPL, PCBD1, MTMR11, RAB30, ACAT1, NEBL, SBK1, BIK, KCNQ2, SEMA3C, TACC1, JAK3, RIGI, SKIL, MCCC1, XBP1, SPOCD1, IFIT1, ADAMTSL5, PTGER4, RNPC3, SPATS2L, DRAM1, RRAS, SLC26A2, TTYH3, FGFR4, CLMN, RGS6, PTPN13, SLC16A4, SCARB2, RPL22L1, IRF7, SLC12A7, CBFA2T3, C1orf115, LRIG1, CYFIP2, NOXA1, S100A10, SELENBP1, SAMD4A, PEX11A, SVIL, SMIM14, TBX3, DIP2C, ATXN7L1, GUCY1A1, AOPEP, PTPN21, FBXO2, PSCA, TOP1MT, LRBA, PTPRU, HELZ2, FCMR, GSN, CAPN9, ADORA1, SGK3, AR, TMEM40, EFS, KIF12, SMAD9, REEP6, EFHD1, ISG15, B4GALNT3, MAN1A1, PADI2, SFN, TCAF1, SULF1, SLC6A9, C1QTNF6, ABAT, MTUS1, IFITM3, TTC3, CLYBL, CLDN1, FREM2, MIMS2, NIPSNAP3A, EEF1A1, PRODH, PARP10, OPHN1, ANKRD50, PEG10, RAMP1, DDX60L, ABCG2, RASSF8, ANXA4, LTBP4, NR5A2, TENT5B, AKR1C2, MUC1, NAAA, LDHD, CRYL1, GALNT12, WDFY1, TGFB2, ESYT1, FHIP2A, RASA3, MAST1, CSTB, ITGA6, ATP9A, GABPB2, MACROD1, FSTL3, KCNF1, OPLAH, ADAP2, CHRAC1, TFAP2A, ATP8B2, PCBP3, PPM1J, TMEM254, FA2H, PIK3R2, USP2, PLEKHG6, NUAK2, RPRML, CKAP4, PTP4A1, CERS2, CLIC4, PER3, ARL3, LFNG, MEX3A, AK3, PPP2R2C, TINCR, PPA1, SHROOM3, ANXA3, NMT2, COG6, GAS6, PXDN, KCNJ8, SDC3, RHOBTB3, XYLB, CLIC3, MALRD1, APOLD1, BBS1, JAK2, RAB34, SYTL1, HEBP1, SMIM1, TYRP1, CCNG2, TNFRSF18, GREB1, PCYOX1, SLC43A2, BPHL, RAPGEFL1, TPM1, KDM5B, TSPYL4, SUSD3, RHOB, IMMP2L, CTNNBIP1, GPNMB, RAB11FIP4, LGALS3, PDLIM1, GSTM3, UGT1A6, CCNA1, SFXN2, AMZ1, GSTK1, NBPF1, TFF1, PLIN5, PRXL2A, H6PD, PITPNM3, ZG16B, WHRN, CDK14, INSYN1, RDX, SUSD2, FUNDC2, APH1B, SHFL, ZC2HC1A, PDGFRL, NR2F1, TSTD1, RPL34, MLF1, NRCAM, RPS6KA2, ELFN2, NMD3, FBLIM1, UPK1A, PLP2, UBE2B, ZFYVE21, SLC7A2, HES2, CLSTN3, MAGED2, COBL, HERC6, SNX6, MAPK15, TGFBI, ADGRG6, ARHGDIG, SNX10, PSD3, AKR7A2, HACD3, DTD2, IRF9, LASP1, RAB27B, TH, ACTR1B, ANK3, SCNN1B, REEP2, ELF1, PHLDB1, MGST3, SLC25A25, ST6GALNAC4, STON2, PPP1R3B, ADK, ANXA6, RPH3AL, TUBB3, MEGF6, GRM4, NAALADL2, IGFBP4, NYNRIN, DNAJC1, TRNP1, RHOU, ACSS2, KCNJ4, CLIP2, CLDN9, MMRN2, KCNK5, ELOVL5, PTK7, ANO9, GAREM1, RAB31, NR4A2, NXPH3, ACY1, EIF2AK2, PLPP5, NPY1R, GRID2IP, PDLIM7, CRAT, CHST3, IQGAP1, NXN, GPR68, AKNA, TGFBR3L, MCAM, TTC39A, ITGAV, LPAR2, VAV3, SYNGR3, PSTPIP2, DPP7, NTN1, TRIM36, ZNF234, BAG3, HAGHL, SH3BGRL, ZBTB8A, WWC3, ARHGEF37, SMPDL3A, RALGDS, GALNT16, GCA, TNFAIP8, APOBEC3B, SOX11, NDST2, PIGQ, DSP, FAM3B, ARMC9, PGR, SP110, AQP3, PYROXD2, LGR4, TMEM38A, SLC9D1, CBX3, NADK2, ATP2B4, COL5A1, LGALS1, TRAF5, HSPG2, ZNF185, ETNK2, JAK1, AMOTL1, GFRA1, FSCN1, CAPN2, AKR1A1, IGF1R, TACC2, MSLN, UGDH, TSC22D1, BST2, CLTCL1, SGK1, NFIA, CUL7, SLC22A5, SERF2, MAT1A, ULK2, S100A11, PIK3C2G, PKIA, ANKS6, ERV3-1, OLFM2, ACYP2, ARHGEF26, CYP1B1, ADGRL2, LARGE2, HOMER3, NRP1, HSD3B7, PPP3CA, NPNT, ATP1B1, ARL15, STAT1, CTSC, BMP8A, MAB21L4, MMP15, NREP, SCIN, BLNK, PDLIM3, DMTN, GAB1, LPCAT1, LZTS3, LAMB2, SMIM22, B4GALT1, MIB1, UNC5B, ANXA11, CITED2, CSPG5, CPAMD8, PALLD, MAP1LC3B, SYNPO, EEIG1, AJUBA, DTX3L, SNX16, HAAO, IFT52, P2RX4, PODXL, INHBB, SLITRK6, LRATD1, OASL, TRIL, IFIH1, SGMS1, MAPK8IP1, STON1, TIPARP, MBNL2, HOMER2, ARHGEF28, TET2, ZNF627, OAS1, GM2A, ACOT9, SOCS2, RASL10A, PMEPA1, PKIB, RFLNB, PDLIM5, HDAC6, SYNDIG1, SLC66A3, TSPAN9, ID4, SUMO3, RIN2, CAV1, PPP2R3A, KLF7, SLFN5, PRSS23, IGFBP5, STARD13, SGPL1, ENTPD2, CD9, THOC6, FRYL, SDC2, IFI6, MYH10, ELFN1, BCAS1
Column: 41598_2019_51195_MOESM4_ESM.xlsx-Sheet1-gene_id; 41598_2019_51195_MOESM4_ESM.xlsx-Sheet1-gene
Caption: KRT19 KO cells as compared to parental cells (Fig. 2b, Supplementary Tables S2 and **S3**)  Table S3

Genes (733): NEURL1, RAB5C, CSTF2, HEXIM1, AMIGO2, DDX51, ATG4A, RNF144B, KIF18B, OSBPL7, BICRA, NRXN2, RND3, NDUFAF8, LRFN3, NKRF, UTP18, CYB561, XYLT2, PPP5C, MAP7D3, C16orf95, SLC16A3, ZNF865, NFKBIZ, TMUB2, PSMD9, DOCK8, KRT19, POLE, NOC4L, OGFOD2, TNRC6C, TMPRSS4, FLT4, SLC25A43, RNFT2, EPOP, KIF13B, ALYREF, CDCA5, WDR72, GPC4, MRPL27, EVPL, NAT9, STEEP1, TRIB3, NME2, ZNF335, SAMD4B, RAB27A, ARMCX5, NBR1, CHKA, PFKFB4, KPNA2, PLS3, TUBG1, ZDHHC9, YWHAB, MRPL10, JPT1, CATSPERZ, LEMD3, SUDS3, SPPL2A, MPLKIP, CNIH4, TMOD2, GDF11, WDR45B, MYBL2, STAG2, USP8, ELF4, EGR3, TRMT2B, COASY, AP4E1, ADAM11, RHEBL1, HEXIM2, ZNF652, NUDT4B, ZNF449, TRPM7, DBF4B, AURKAIP1, POLR2K, PTCH2, KICS2, SHISA2, REL, PNPO, ENOX2, PIP4K2C, GPI, RAB35, UBE2Z, DUSP5, EFTUD2, TMEM64, NUP62CL, TUBG2, ACSS1, FAAP100, HSPBP1, NPLOC4, RINL, SLC1A5, TIAM1, SPRING1, ALDH3B2, TLNRD1, ZNF385B, BEX3, SLC39A3, EIF2B1, FMR1, TMT1B, FOXD1, NAPA, RASD1, COQ10A, STAT3, SLC39A11, NARF, UBE2C, CLPB, TEAD1, ATP6V1C1, SLC6A14, DMXL2, PDCD2L, ATOSA, ICAM1, AACS, WSB2, SDHAF1, TMEM74, KANSL1, MOSPD1, NAP1L2, SOCS3, ARHGDIA, CCDC57, CNOT3, PCDH17, FGFR2, DIABLO, DPF1, PRR12, CDR2L, DEDD2, ADORA2B, BECN1, ALOX15, EXOSC5, STK26, MYPOP, ROR2, HCAR1, RARG, RFC5, UQCRFS1, RHBDF2, PVR, PCDH7, TBCD, LAMC1, SLC16A5, SLAIN1, ATP6V0E2, TOMM34, CERK, MEIS3, CDK2AP1, CCDC43, KCTD2, NT5C3B, ZNF768, FBXO27, TSC22D3, CENPI, GPATCH8, SNTB1, H3-5, PSMC4, CTU1, NSFL1C, SLC25A5, TRAFD1, SRCIN1, NFKBIB, EPAS1, ZNF837, ZNF787, ABCG1, FITM2, FBRSL1, NFKBID, BLOC1S3, GGA3, PRR15, METTL23, TK1, GALM, HTR2C, TSFM, PADI3, SNF8, SFMBT2, MARCHF9, ZNF579, SHCBP1, AIFM1, GABPB1, COX6C, RPS19BP1, LAGE3, DEGS1, CCDC71L, CSNK1D, MOCS1, AMH, ANKRD52, SYNGR2, HROB, KAT2A, PCTP, UBE2O, C21orf91, BIRC5, CDV3, BICDL1, TNS3, UTP14A, DOHH, SCAMP4, EIF1, NPEPPS, EGLN2, ADRA2C, IRF2BP1, ARPP19, MAPK8IP2, FN3KRP, TMTC2, ATP11C, C1GALT1C1, MRPL38, RBM41, ATG101, PLEKHA4, FOXK2, FASN, ADM5, MAP3K3, EMC8, KPNB1, SLC38A10, PPFIA4, PYCR2, CPT2, LYSMD2, MAFG, RSAD1, CLPTM1, SEPTIN6, LRRC59, RTL8A, RTL8C, DCXR, STK4, IER5, AGAP2, MRPL12, RBMX2, TACO1, MORC4, PDE4A, ASPSCR1, MRPS23, SPAG9, GRWD1, SCAF1, SLC39A6, ZNF444, ATXN2L, NKD2, MRPS12, UBE2S, EYA2, PGLYRP2, MED25, IRX3, RPL38, VSIG10, FAM222A, UPF3B, UBE2A, FZD8, NCOA5, GDF15, INTS6L, GNAI1, DHX8, PRPSAP1, UBE2M, DHX34, PRMT2IP, MAP2, KCNC3, ANGPTL4, TANC2, HGS, SLX9, SPRY1, NUMBL, RERG, MPP2, HDAC5, XK, CHMP6, TCEAL1, MON1A, CCN5, AFMID, MMGT1, RBM42, CCND3, VARS1, EOLA1, STRN4, ZNF473, PITPNC1, CPT1C, TEPSIN, IRX5, AHR, PFN2, ZNF316, FSD1, SBNO1, KCNV1, RPL39, ARMCX6, ADA, SRP68, BRSK1, GALNT6, ST3GAL4, KCNK12, HTATSF1, RIDA, RASSF3, STC1, NOSIP, P2RY2, BCORL1, EP400, JMJD6, GARRE1, PRPS1, FOXA2, IKZF4, DTWD1, MCTS1, NUDT19, ATP2A2, SLC38A12, WDR17, HNRNPH2, CYP2S1, WFDC2, WDR44, TCHP, SEPTIN9, GRIN2D, TMEM205, MMD, ISOC2, PRPF31, KYNU, TRPV3, DDX23, PRADC1, MID2, E2F1, GPX3, SLC26A11, EPB41L4B, DMWD, TECPR1, WNK2, CSTA, GLA, GRB2, ZHX3, VPS25, KCTD12, PABIR2, LSR, RNF145, ADAMTS19, NDUFAF6, ARMCX3, APLP1, UBALD2, CHFR, RAP2C, MED13L, BTG3, PHLDA1, IGSF1, EOLA2, NKAP, POU3F3, SNX11, XTBD1, ATP6V0A2, BAIAP2, MRM1, HS6ST2, DDX27, THBD, DUS1L, ESPL1, DCAKD, BTG2, HPRT1, ACLY, RFX7, AMOT, TULP1, TMC6, NMT1, PLEKHH3, NDRG4, ETFB, CEP131, BCAS3, SLC25A10, MLX, DNTTIP1, PEPD, SERINC3, POP1, PAK4, TARBP2, CANT1, COA3, PHF6, MAP3K10, FBXL19, DUSP4, CEBPB, SOWAHD, TSEN54, ORAI1, EHF, RPTOR, MKS1, CUL4B, ZNF83, SIRAL2, TRIM28, BEX2, YARS2, B4GALNT1, SH2D3A, EBAG9, PLCD3, KMT5C, H3-3B, DDX11, VDR, JUP, H2AX, SMG9, FERMT2, NUP85, AKT1S1, GLTP, SP2, NCEH1, CYP27B1, SDF2L1, AIFM2, AKT2, SHROOM1, BRINP2, AMMECR1, ANGPT1, MORF4L2, KMT5A, MRPS7, XIAP, NVL, GPS1, ITPR1, ARHGEF1, MPV17L2, ZNF628, WDR62, SMARCD2, COX14, ZNF331, ARF3, PHB1, PSMD10, IL13RA1, PCDH19, PLA2G3, CBX8, ZNF611, RAB9B, OXLD1, ACOT8, PGAM5, PROB1, PLEKHG4, ZSWIM3, NOL11, FIZ1, GDPD5, TTPAL, DKK1, ZNF460, BCL3, DYNLL2, GCN1, DMRT2, RPRM, FBF1, CA11, SCRN2, MAPK6, EPN1, SP6, PSMD12, MED12L, STC2, SLC7A8, SLC25A14, TMED2, CARD9, LUC7L3, RAB3IP, ENGASE, PLEKHM1, ARMC7, ZIC3, EPN3, LEO1, CRISP3, TBKBP1, GRPR, RTL8B, ATRNL1, EFEMP1, TMOD3, FAM199X, FBXO41, TOMM40L, BLTP3B, EEIG2, CDC42EP4, VAV1, RILPL2, FCGRT, CCDC137, COL4A5, IDS, LRP8, ENG, NEMP1, SLC35B1, SYT3, ELMO2, KSR1, PRMT1, SCYL2, TOMM40, DPP9, SLC5A8, STAT5B, MMP9, TRAF3, PIGL, KLHL11, PCIF1, RNF213, UNK, TMPO, EHD3, RGS16, RNF43, UNC5C, CDK5RAP3, PABPC1L, CES3, KCNK2, HOXB7, ACSL4, NAPRT, KLHL13, SPATA2, RDH13, HSD17B1, TRIM65, SLC9A6, KCNK15, POP4, EIF4A3, NXT2, PPP1R12C, VSIG10L, ABCB9, SETD1B, BCL2, RADX, NCKAP5L, P3H4, PPP6R1, SLC27A2, U2AF1L4, C9orf40, CIT, SIPA1L3, ZNF324B, AJM1, PXMP4, TMEM101, DLX3, RIMS2, SLCO4A1, CBX4, KCNN4, ATP2B1, PHLDA2, NDUFA1, P4HB, U2AF2, EXOC7, GOSR2, ELOVL4, CCDC86, NEURL4, DERL1, CNP, HAUS5, MTMR4, SLC35H1, LAMP2, DDX54, DDX55, RPL27, PPP1R9B, USP36, TBC1D8B, CEBPG, TERT, BRCA1, UGT8, HMOX1, TCEAL4, LCP1, TMEM164, VEZF1, PRKAB1, PGS1, COG1, SMUG1, ATXN7L3, SYT12, SFSWAP, LRCH1, EZH1, MBNL3, MYO5A, CRABP2, MYO5C, CBX1, ZBTB33, ELOF1, R3HCC1, WBP2, ZNF75D, AKAP1, ANKRD40, OCRL, MRPL58, SIRT7, JOSD2, CHGA, PODXL2, TMEM185A, DYRK2, DMAC2, PLK2, TSPAN6, COL1A1, EIF3C, TGFB1, SLC25A19, NR1H2, PGRMC1, RUVBL2, OTUD6B, NT5C, MYG1, SGSH, NFE2L1, ALG13, CBX2, TP53RK, CYP4F22, CDC27, MARS2, TRIB2, PSME3, G6PC3, TOB1, RUNDC1, TLE3, GSK3A, XPOT, TIMM8A, KMT2B, ST3GAL1, GOLM1
Column: 41598_2019_51195_MOESM3_ESM.xlsx-Sheet1-test_id; 41598_2019_51195_MOESM3_ESM.xlsx-Sheet1-gene_id; 41598_2019_51195_MOESM3_ESM.xlsx-Sheet1-gene
Caption: down-regulated in KRT19 KO cells as compared to parental cells (Fig. 2b, Supplementary Tables **S2**)  Table S2

Paper: PMC6787034
